Paper: PMC9036134 (part 20 of 32)
Gene lists read by software from the paper's tables and supplementary files (Rummagene). Names were converted to human gene symbols, whatever the organism studied; row order is not kept.

Column: mmc7.xlsx-TableS6-Unnamed_5
Caption: We performed MEGENA on the transcriptomic data corresponding to each sex (Tables S5 and **S6**)  Table S6. Male ferrets: MEGENA network module composition, related to Figure 4
Genes (419): AARS2, ABCA13, ABTB2, ACAA2, ACSS1, ACSS2, ADAMTS2, ADARB2, ADCY4, ADGRG3, ADSS2, AFMID, AGTPBP1, AIMP2, AK3, AKT1, ALDH1L2, ALG3, ALKBH4, ALOX5, ALOX5AP, AMPD2, ANAPC15, ANKRD34C, ANKRD45, ANO10, AP5B1, APBB1IP, APLP1, APLP2, ARFGAP2, ARHGAP21, ARL14EP, ARSK, ASB11, ASXL1, ATP11B, ATP6V1C1, ATP9A, AUH, B4GALNT2, BCAR1, BCCIP, BDH1, BIRC5, BMX, C15orf61, C1orf198, C3, C3orf18, CAMP, CARD11, CBFA2T3, CBX1, CCDC125, CCDC15, CCDC59, CCDC83, CCDC93, CD177, CD24, CDC42, CDC42EP3, CDC6, CDH24, CEBPE, CENPH, CENPW, CEP43, CFAP95, CHIC2, CHIT1, CHLSN, CHPT1, CIC, CKAP4, CKB, CLK2, CLTRN, CNEP1R1, CNGB1, COMMD5, COMP, COPS4, CORO2B, CP, CPD, CPNE2, CPNE3, CRBN, CSKMT, CST7, CSTA, CUEDC1, CXCR4, DACH1, DDIT4, DDX23, DDX27, DDX51, DDX55, DDX56, DET1, DFFB, DHDDS, DHPS, DHRS1, DHX37, DIP2A, DMXL2, DNAI4, DNAJC4, DNAJC5, DNM2, DPH1, DPH2, DUS2, DUSP1, DUSP11, EFCAB12, ENOX2, ENTPD1, EPHA1, EPRS1, ERCC3, ERG, ERN2, ERRFI1, ETHE1, EXOSC5, FAM217B, FAM47E-STBD1, FARSA, FBXL19, FBXO47, FBXW7, FCSK, FDXR, FERRY3, FICD, FIZ1, FKBP5, FLII, FRAS1, FRMD5, FTSJ3, FUBP1, FYTTD1, FZD1, FZD6, GABBR1, GCDH, GCN1, GCNA, GK5, GLT1D1, GPATCH4, GPI, GRAMD4, GRINA, GRK5, GSS, GTPBP6, GYS1, HEXIM2, HGF, HGH1, HMGB2, HNRNPLL, ID3, IFI6, IKBKB, IMPDH1, INO80, INTS7, IRF2BPL, ITFG1, ITPKB, ITPR1, KBTBD11, KCNC4, KCNK7, KCTD15, KIF1A, KLF11, KLF5, KPTN, LARGE2, LIN52, LMBR1L, LMNB1, LMO4, LONP2, LPCAT1, LRFN1, LRRC23, LRRC61, LYSET, M1AP, MAK16, MAPK13, MAPKAPK2, MAST2, MBD2, MBD3, MEX3B, MGAM, MICALL2, MINDY1, MIS12, MLH3, MMP27, MMP8, MORC2, MOSPD2, MPZL1, MTERF3, MTIF3, MTNAP1, MTX3, MYBBP1A, MYBPC3, MYC, MYO5C, MYRIP, NAALADL1, NACAD, NAT10, NAT9, NCOR2, NDUFAF6, NEK6, NEMP1, NEO1, NFIL3, NHERF1, NHSL2, NMT1, NOC4L, NOCT, NOTCH4, NOXRED1, NR2C2AP, NSUN5, NTHL1, NUP93, ORAI2, OSTF1, OVCA2, PACSIN1, PADI4, PARP1, PATZ1, PDCD11, PDK2, PDRG1, PDSS2, PFKP, PGK1, PGLYRP1, PGM2, PHC1, PHEX, PHF20L1, PHYKPL, PIGA, PIGB, PIGG, PIGN, PIM2, PKD1L3, PLCD3, PLEC, PLEKHA7, PLEKHH3, PNP, PNPLA2, PNPLA3, POLR1B, POLR3E, POLRMT, POP1, POR, PPA2, PPFIA1, PPP1R10, PRKD2, PROK2, PROM2, PTCD3, PTGES, PTH1R, PTP4A3, PTPN12, PTPN2, PUS1, PYGL, QPCT, RAB31, RAB7B, RANGRF, RBM15, RBM48, RCCD1, RFLNB, RGS22, RIT1, RITA1, RMDN1, RMDN3, RMND1, RNF121, RNF144A, RNF144B, RNF216, RNF6, RNPEP, ROGDI, RRN3, RRP1, RRP9, RUFY1, RUFY4, S100A12, S100A2, S100A8, S100A9, SAC3D1, SAMSN1, SARAF, SBSN, SCAMP4, SCD, SDR42E1, SEC24B, SELENOP, SEMA4B, SEPTIN5, SEPTIN9, SERHL2, SERINC2, SERPINB10, SFI1, SHROOM3, SLC12A9, SLC16A6, SLC16A7, SLC25A19, SLC25A24, SLC29A1, SLC2A5, SLC36A4, SLC41A1, SLCO4C1, SMYD3, SNN, SNUPN, SOS2, SPG7, SPOUT1, SPPL2B, SPTLC2, SRSF6, STAG3, SUCLG2, TADA3, TAF3, TFPT, TGDS, THAP7, THY1, TJAP1, TLE4, TLR5, TMC6, TMCO4, TMED1, TMEM165, TMEM177, TMEM267, TMEM86A, TMOD4, TNFAIP8, TP53, TP53INP2, TPK1, TPMT, TRIM36, TRIP13, TRMT2A, TRMU, TSNAXIP1, TSTD1, TUSC2, TXNDC11, TYW3, UBASH3B, UNC45B, UPF3A, USP27X, USP28, USP3, VAT1, VIRMA, VPS28, VPS53, VSIG10L, WDR1, WDR24, WHAMM, WWOX, WWP1, ZKSCAN5, ZNF202, ZNF316, ZNF461, ZSCAN20, ZSCAN25, ZUP1

Column: mmc7.xlsx-TableS6-Unnamed_6
Caption: We performed MEGENA on the transcriptomic data corresponding to each sex (Tables S5 and **S6**)  Table S6. Male ferrets: MEGENA network module composition, related to Figure 4
Genes (2280): AAK1, AARSD1, ABAT, ABCA7, ABCC10, ABCG4, ABHD10, ABHD11, ABHD12B, ABHD14A, ABHD18, ABHD3, ABHD5, ABR, ABTB3, ACAD10, ACAD8, ACAD9, ACADS, ACAT1, ACBD4, ACBD6, ACCS, ACIN1, ACOT4, ACOT8, ACOT9, ACOX3, ACP1, ACP3, ACSF3, ACSL3, ACSL4, ACSL5, ACTA2, ACTL6A, ACTN4, ACTR1B, ACTR2, ACTR6, ACVR2A, ADAM10, ADAM15, ADAM17, ADAMTS10, ADAT3, ADD1, ADGRE1, ADGRE3, ADGRF5, ADH5, ADIPOR2, ADO, ADORA2A, ADSL, ADSS1, AFG1L, AFG2B, AFG3L2, AGFG1, AGGF1, AGO4, AGPAT1, AGPS, AIF1, AIMP1, AIRIM, AK9, AKAP1, AKAP13, AKIP1, AKIRIN2, AKNA, AKTIP, ALDH16A1, ALDH3A2, ALG11, ALG12, ALG5, ALG8, ALKBH5, ALKBH8, AMBRA1, AMHR2, AMPD3, ANAPC10, ANKDD1A, ANKRD10, ANKRD11, ANKRD27, ANKRD37, ANKRD44, ANKRD46, ANKRD50, ANO6, ANO9, ANP32B, ANTXR2, ANXA4, AOC2, AP1G2, AP3B1, AP4B1, APEX1, APH1B, APIP, APLF, APMAP, APOA2, APOL6, APOM, APPBP2, APTX, AQP11, AQP9, AR, ARAF, ARAP1, ARAP3, ARF3, ARF4, ARF5, ARFGAP1, ARFGAP3, ARFIP1, ARG2, ARHGAP39, ARHGEF1, ARHGEF19, ARHGEF25, ARHGEF3, ARHGEF7, ARID3A, ARID3B, ARID4A, ARIH1, ARL2BP, ARL8A, ARL8B, ARMC5, ARMC8, ARMCX2, ARNT, ARPC5, ARRB2, ARRDC1, ARRDC4, ARSG, ASAH1, ASAP1, ASB7, ASB8, ASCC1, ASH2L, ASPH, ASTE1, ATF2, ATF5, ATF6, ATG2A, ATG9A, ATIC, ATOSB, ATP11C, ATP13A3, ATP1A1, ATP1B3, ATP23, ATP2A2, ATP6AP2, ATP6V0A1, ATP6V0A4, ATP6V0B, ATP6V1G1, ATP7A, ATP8B2, ATP8B4, ATXN2, ATXN7L1, AXDND1, AZIN1, B3GALT2, B4GALNT3, B4GALT5, B4GAT1, BABAM2, BACH1, BASP1, BATF, BAX, BAZ2A, BAZ2B, BCAS3, BCKDHB, BCL2L15, BCL6, BCLAF3, BCS1L, BEND3, BEX3, BEX4, BICD2, BICDL2, BICRA, BIN2, BLTP3B, BLVRA, BMP2K, BMPR2, BMS1, BNIP3, BOP1, BORA, BPHL, BPI, BPIFC, BRD3, BRD4, BRMS1, BRPF1, BST1, BTBD10, BTBD8, BTG2, BUD31, C11orf24, C11orf52, C12orf71, C16orf54, C19orf44, C19orf47, C1RL, C1orf159, C2orf76, C5AR1, C5AR2, C6orf136, C7orf57, C9orf43, CA11, CA13, CA9, CAB39, CABIN1, CACFD1, CACNA2D2, CACNA2D4, CADM4, CALML4, CALN1, CALR, CAMK2B, CAMKK1, CAMTA2, CANX, CAP1, CAPN1, CAPN15, CARMIL1, CARNS1, CARS2, CASC3, CASP2, CASP3, CATSPER2, CBL, CBR3, CBX7, CBY1, CC2D1A, CC2D2A, CCDC102B, CCDC136, CCDC14, CCDC146, CCDC191, CCDC47, CCDC57, CCKBR, CCL21, CCNJL, CCNL2, CCPG1, CCR1, CCR9, CCT2, CCT8, CD1E, CD300E, CD300LB, CD320, CD48, CD58, CD68, CD69, CD82, CDAN1, CDC50A, CDC73, CDCA5, CDH1, CDK10, CDK20, CDK4, CDK5RAP2, CDK5RAP3, CDKN1B, CDR2L, CEACAM18, CEBPB, CEBPG, CENPB, CEP104, CEP131, CEP63, CEP97, CERCAM, CERS2, CERS5, CERS6, CERT1, CFAP36, CFAP57, CFAP70, CFAP73, CFAP96, CGREF1, CHERP, CHFR, CHID1, CHKA, CHMP1A, CHMP2A, CHMP2B, CHPF2, CHRM3, CHST10, CHST11, CHST12, CHUK, CIAO2A, CIAO3, CIB1, CIDEB, CIPC, CITED2, CKMT2, CLASP1, CLCN3, CLEC16A, CLEC4D, CLEC4E, CLEC5A, CLK4, CLMP, CLN5, CLN6, CLNS1A, CLPS, CLPTM1, CLTA, CLTC, CLYBL, CMKLR1, CMSS1, CMTM6, CNDP2, CNOT12, CNOT3, CNTLN, COA1, COBL, COG4, COL27A1, COLEC11, COLQ, COMMD10, COMMD2, COMMD3, COMMD4, COMMD7, COMMD8, COPB2, COPG1, COPRS, COPS3, COPS7B, COPZ1, COQ10A, COQ5, COQ6, COX10, COX15, CPEB4, CPN1, CPNE8, CPSF1, CPT1C, CPVL, CRADD, CREB1, CREB3, CREBBP, CRELD1, CREM, CRISPLD2, CRK, CRKL, CRTC2, CRTC3, CRY2, CRYGS, CRYL1, CSAD, CSF2RA, CSF2RB, CSNK1A1, CSTPP1, CTCF, CTDSP1, CTDSP2, CTH, CTNNB1, CTNS, CTSA, CTSC, CTSZ, CTTNBP2NL, CUL3, CUL9, CWC25, CXCL14, CXCR2, CXXC5, CYB561, CYFIP2, CYP17A1, CYP26B1, CYP2J2, CYP2U1, CYP39A1, CYP4F22, CYP7A1, CYRIA, CYTH1, CYTIP, CZIB, DAGLB, DALRD3, DAP3, DARS2, DAXX, DBF4B, DBR1, DCAF15, DCAF5, DCBLD1, DCLRE1A, DCP1B, DCP2, DCTN4, DCUN1D2, DDA1, DDAH2, DDB1, DDB2, DDI2, DDX1, DDX17, DDX21, DDX28, DDX31, DDX49, DDX50, DDX54, DEF8, DENND3, DENND4A, DENND5A, DEPDC5, DESI1, DGAT1, DGAT2, DGUOK, DHDH, DHH, DHODH, DHRS11, DHRS7B, DHX16, DHX30, DHX34, DHX57, DIAPH1, DIP2B, DIS3L2, DLD, DLST, DMAP1, DMRTC2, DNAH10, DNAH11, DNAJB11, DNAJC11, DNAJC13, DNAJC15, DNAJC18, DNAJC27, DNAJC3, DNAJC30, DNASE1L2, DNHD1, DNMBP, DNMT3B, DNTT, DOCK5, DOK3, DOLPP1, DPH5, DPP3, DPP7, DPY19L1, DPY19L3, DPYD, DRD5, DRG2, DTWD1, DUSP14, DUSP28, DVL1, DVL3, DXO, DYNC1LI1, DYRK1A, DYRK1B, DYSF, E2F3, E2F6, EAF1, EBNA1BP2, ECSIT, EDEM1, EDEM3, EED, EEF1AKMT1, EEFSEC, EEIG2, EEPD1, EFCAB14, EFNA4, EGFL8, EGLN3, EGR1, EID1, EIF2B1, EIF2B4, EIF2D, EIF3B, EIF3K, EIF4E3, EIF4EBP2, EIF4G3, EIF5B, ELL, ELL2, ELMOD2, ELMOD3, ELOC, ELOVL1, EMC4, EMC7, ENAH, ENGASE, ENSA, ENTPD6, EP300, EPB41L3, EPB41L4A, EPCAM, EPG5, EPHA2, EPHB3, EPS15, ERAL1, ERBIN, ERCC1, ERG28, ERGIC2, ERI3, ERICH1, ERO1A, ESM1, ESRRA, ESYT1, ETF1, ETS2, ETV3, EVI2B, EXD2, EXD3, EXOC4, EXOC5, EXOC8, EXOSC1, EXOSC10, EXOSC2, EXOSC7, EXOSC9, EYA3, F12, F5, F8, FAF1, FAM110B, FAM117B, FAM120B, FAM161B, FAM185A, FAM193A, FAM199X, FAM20B, FAM219A, FAM76A, FAM91A1, FANCA, FANCC, FAR1, FARSB, FASTKD2, FASTKD4, FBN3, FBP1, FBXL12, FBXL18, FBXL20, FBXL3, FBXL5, FBXO10, FBXO11, FBXO33, FBXO38, FBXO40, FBXO42, FBXO9, FBXW2, FBXW4, FBXW9, FCHO2, FCHSD1, FES, FGD3, FGD4, FGFRL1, FITM2, FLNC, FLT3, FMNL1, FMNL3, FN1, FNDC3B, FOSL2, FOXJ2, FOXN2, FOXO3, FOXO4, FOXP2, FOXP4, FOXRED1, FOXRED2, FRAT2, FRG1, FRMD4A, FRS3, FRYL, FTO, FTSJ1, FURIN, FUZ, FXN, G3BP1, G3BP2, G6PC3, GADD45A, GAK, GALNT10, GALNT12, GAREM2, GAS7, GATAD2B, GBA2, GBE1, GBGT1, GCNT1, GCNT3, GCSH, GDF9, GEMIN2, GEMIN4, GFER, GFI1B, GFM2, GFUS, GGA2, GGA3, GGNBP2, GINM1, GIT2, GLMP, GLOD4, GLRX, GLRX3, GLS2, GLT8D2, GLTP, GLYCTK, GMDS, GMEB1, GMIP, GMPR2, GMPS, GNAQ, GNAT2, GNL1, GNL3, GOLGA7, GOLGA7B, GOLT1B, GORAB, GORASP1, GPANK1, GPAT4, GPATCH1, GPC3, GPHN, GPKOW, GPLD1, GPN1, GPN3, GPR107, GPR132, GPR137, GPR153, GPR157, GPR18, GPR183, GPR31, GPR84, GPRASP1, GRAMD1A, GRAPL, GRIN3B, GRK6, GRM2, GRWD1, GSDME, GSK3A, GSK3B, GSKIP, GSN, GSR, GSTZ1, GTF3A, GUCD1, GUF1, HABP4, HACD4, HADH, HAPSTR1, HARBI1, HARS1, HARS2, HAUS5, HAUS6, HBEGF, HBP1, HCFC2, HDAC2, HDAC3, HDAC4, HDAC5, HDAC7, HDLBP, HEATR5A, HECA, HELLS, HEMK1, HERC1, HERC4, HES1, HEXB, HEXD, HEXIM1, HEY2, HGSNAT, HHEX, HIBADH, HIF1A, HIKESHI, HINT3, HIP1, HIPK3, HIRIP3, HK3, HM13, HMGB1, HMGN3, HMGN4, HMOX1, HNRNPA2B1, HNRNPD, HNRNPH2, HNRNPK, HNRNPM, HOOK3, HPF1, HPN, HPRT1, HS1BP3, HSCB, HSF1, HSF2BP, HSP90B1, HSPA14, HSPA5, HSPD1, HTATSF1, HYOU1, IAH1, IBA57, IBTK, ICA1L, ICAM2, ICMT, ID2, IFI30, IFNAR1, IFNAR2, IFNGR1, IFNGR2, IFT122, IFT172, IFT27, IFT38, IFT43, IFT52, IFT57, IGF1R, IGF2R, IGFLR1, IGSF22, IKBIP, IKZF1, IKZF4, IL10, IL18, IL18BP, IL18R1, IL18RAP, IL1A, IL1B, IL1RAP, IL20RB, IL2RG, IL32, IL36G, ILK, ILKAP, IMPG2, ING1, ING4, INPP4A, INPP5K, INPPL1, INSRR, INTS11, INTS15, INTS3, INTS6, INTS9, IPMK, IPO11, IPO5, IQCN, IQGAP1, IQSEC1, IRAK3, IRAK4, IREB2, ISCA2, ISOC2, ISYNA1, ITCH, ITFG2, ITGA3, ITGAD, ITGAV, ITPK1, ITPRIPL2, IVD, JAG1, JAGN1, JAK3, JMJD1C, JMJD7, JPT1, JRKL, JUN, KAT5, KAT6A, KATNA1, KATNAL1, KATNBL1, KBTBD12, KBTBD8, KCMF1, KCNC3, KCNJ15, KCNJ2, KCTD12, KCTD17, KCTD18, KCTD21, KCTD9, KDELR2, KDM1A, KDM1B, KDM2A, KDM3A, KDM4A, KDM4B, KDM5A, KDM5B, KDM5C, KDM6A, KDM6B, KDM7A, KHK, KIAA0319, KIAA0513, KIAA0930, KIAA1143, KIF18A, KIF1B, KIF1C, KIF20B, KIF24, KIF3B, KIF9, KIFBP, KIFC3, KIN, KISS1R, KIZ, KLC1, KLC4, KLF10, KLHDC3, KLHL17, KLHL2, KLHL21, KLHL26, KLHL5, KLHL8, KMO, KMT5A, KMT5B, KPNA3, KPNB1, KRABD2, KRAS, L3MBTL2, LACTB, LAMB2, LAMB3, LAMP2, LANCL2, LAPTM4A, LARP4B, LARS1, LARS2, LAS1L, LASP1, LATS2, LBHD1, LBR, LCMT1, LCOR, LCP1, LDAF1, LDB1, LDLRAD3, LDOC1, LENG8, LEO1, LEPR, LEPROT, LETM1, LFNG, LIAS, LIMK2, LIN54, LIN7C, LKAAEAR1, LLGL1, LMBRD2, LMF1, LMLN, LMNB2, LMTK2, LONP1, LONRF3, LPAR2, LPCAT2, LPCAT4, LPGAT1, LPIN3, LPP, LRP11, LRP8, LRPAP1, LRPPRC, LRR1, LRRC14, LRRC25, LRRC27, LRRC4, LRRC45, LRRC56, LRRC58, LRRC8A, LRRFIP1, LRRK2, LRSAM1, LRWD1, LSG1, LSM14A, LTBP3, LTF, LYPD4, LYRM4, LYSMD2, LYST, LYZ, LZTS2, M6PR, MAD1L1, MAD2L1BP, MAFB, MAGOH, MAGOHB, MAL, MAML1, MAN1A2, MAN2C1, MANF, MAP2K3, MAP2K4, MAP2K5, MAP2K6, MAP2K7, MAP3K14, MAP3K2, MAP3K3, MAP3K7, MAP4, MAP7D3, MAPK1, MAPK7, MAPK8IP3, MARCHF6, MARK2, MASP2, MAST3, MATK, MAU2, MAVS, MBD1, MBD6, MBIP, MBLAC1, MBP, MBTPS2, MCAM, MCAT, MCCC2, MCEE, MCEMP1, MCMBP, MCPH1, MDGA1, MECR, MED1, MED10, MED12, MED13L, MED14, MED18, MED22, MED24, MEF2D, MEFV, MEGF8, MEGF9, MEN1, MESD, MET, METAP2, METTL13, METTL16, METTL18, METTL25B, METTL26, METTL9, MFAP3, MFAP3L, MFN1, MFSD11, MGME1, MGRN1, MIA3, MICU1, MIDN, MIEF1, MIEF2, MIER3, MIIP, MILR1, MINDY2, MINK1, MINPP1, MIPEP, MKKS, MKNK1, MKNK2, MLLT10, MLX, MMAA, MMAB, MMACHC, MMP25, MOCOS, MOCS2, MOGAT1, MON1B, MON2, MPHOSPH6, MRI1, MRM1, MRM2, MRM3, MROH5, MRPL19, MRPL21, MRPL22, MRPL3, MRPL37, MRPL38, MRPL40, MRPL44, MRPL46, MRPS18A, MRPS25, MRPS33, MRPS5, MRTFA, MSH3, MSL1, MSRA, MST1, MTA2, MTERF4, MTF1, MTMR1, MTMR3, MTPN, MTREX, MTRFR, MTX1, MTX2, MUC6, MUTYH, MXD1, MXI1, MYADM, MYBPHL, MYH10, MYH14, MYH7B, MYL11, MYO1F, MYO1G, MYO9B, MYORG, NAA20, NAA25, NAA40, NAB1, NAB2, NABP1, NAF1, NAGK, NAIF1, NANS, NAP1L4, NAPB, NARS1, NASP, NAV1, NBEAL2, NBR1, NCAPH2, NCKAP1L, NCKIPSD, NCOA2, NCOA6, NCOR1, NDEL1, NDFIP2, NDRG1, NDRG2, NDUFAF1, NDUFAF3, NDUFAF7, NECAP1, NEDD1, NEDD4L, NEDD9, NEK1, NELFA, NF1, NFAT5, NFATC1, NFATC2IP, NFIC, NFKB1, NFKB2, NFKBID, NFKBIL1, NFKBIZ, NICN1, NIFK, NINJ1, NIPBL, NIPSNAP2, NIPSNAP3B, NKAPD1, NKIRAS1, NKIRAS2, NLGN3, NLRP1, NLRP12, NME6, NOB1, NOC2L, NOC3L, NOD2, NOL10, NOL4L, NOLC1, NONO, NOP14, NOP58, NOTCH2, NPAT, NPC2, NPLOC4, NPM1, NPR2, NPRL2, NPTN, NR1H3, NR1I3, NR6A1, NRBP2, NRDE2, NRF1, NRIP1, NSMF, NSRP1, NSUN4, NT5C2, NUBP2, NUBPL, NUCKS1, NUCLEOLIN, NUDCD1, NUDT1, NUDT18, NUFIP1, NUFIP2, NUMB, NUMBL, NUP160, NUP35, NUP37, NUP98, NUTF2, NXF1, NXN, NXT2, OAT, OAZ2, OCIAD1, ODAD1, ODF2, OGA, OLA1, OMA1, OMG, OPN3, OPTN, OR51E2, ORMDL2, OSBP, OSBPL11, OSBPL2, OSCAR, OSGIN2, OSTC, OTUB2, OTULIN, OXSM, P2RY13, P2RY2, PADI2, PADI6, PAF1, PAG1, PAICS, PAK1, PAK2, PALM, PALS1, PANK2, PANK3, PANX2, PAPOLA, PARD6B, PARL, PARP2, PATL1, PAWR, PC, PCCA, PCF11, PCIF1, PCLO, PCNT, PCOLCE, PCYOX1, PCYOX1L, PDCD6IP, PDCD7, PDE9A, PDHA1, PDIA4, PDIA5, PDIA6, PDK3, PDS5B, PDXDC1, PDZD11, PDZD8, PEAK3, PEF1, PELI2, PERM1, PES1, PEX16, PEX7, PFKFB3, PFKFB4, PFN2, PGAM2, PGAP3, PGD, PGGHG, PGLYRP2, PGM3, PHACTR1, PHACTR2, PHF1, PHF12, PHF13, PHF23, PHF3, PHGDH, PHKA1, PHKG1, PHLPP2, PI4KB, PIAS1, PIAS2, PIAS4, PICALM, PIGV, PIGZ, PIK3C2B, PIK3CB, PIK3CD, PIK3CG, PIK3IP1, PIK3R4, PIK3R5, PIK3R6, PIN4, PIP4P1, PIP5K1A, PJA2, PKN3, PKP3, PLA2G15, PLAGL2, PLAUR, PLCB1, PLCB2, PLD1, PLEK, PLEKHA3, PLEKHB2, PLEKHG2, PLEKHG3, PLEKHM1, PLEKHM2, PLIN2, PLK2, PLPP7, PLXNA4, PM20D1, PMM2, PNKP, POC1A, POC5, POFUT3, POLE3, POLE4, POLG, POLL, POLR1A, POLR1F, POLR1G, POLR1H, POLR2C, POLR2H, POLR2I, POLR2M, POLR3C, POLR3GL, POP7, PPARD, PPFIBP2, PPHLN1, PPID, PPIF, PPIG, PPIP5K1, PPL, PPM1D, PPM1J, PPM1M, PPME1, PPP1R12A, PPP1R12C, PPP1R3B, PPP1R3D, PPP1R3F, PPP2R5C, PPP4R1, PPP4R2, PPP4R3B, PPP5C, PPP6R2, PPP6R3, PRADC1, PRDM10, PRDM2, PRDX6, PREP, PREX1, PRKAB1, PRKACA, PRKAG2, PRKAR1A, PRKCB, PRKCG, PRKCSH, PRKCZ, PRKD3, PRKRIP1, PRMT1, PROSER2, PRPF19, PRPSAP1, PRPSAP2, PRR14, PRR3, PRSS36, PRX, PSAP, PSMA5, PSMB2, PSMC3, PSMD10, PSMD12, PSMG1, PSMG2, PSPC1, PSTK, PSTPIP2, PTAFR, PTGER1, PTGER4, PTGS2, PTPN1, PTPRA, PTPRJ, PTPRO, PTPRR, PTPRS, PUM3, PUS3, PWP1, PXMP2, PXYLP1, PYCARD, PYCR3, PYROXD1, QKI, QNG1, QRICH1, QTMAN, R3HCC1, R3HCC1L, RAB11FIP1, RAB11FIP5, RAB1A, RAB1B, RAB21, RAB24, RAB27A, RAB34, RAB39A, RAB3D, RAB43, RAB5A, RAB8B, RABEP1, RABEPK, RABGAP1, RABGEF1, RABGGTA, RABIF, RAC1, RAC3, RAD21, RAF1, RALA, RALGAPB, RALGPS1, RAP1GAP2, RAP2C, RAPGEF2, RAPGEF5, RARG, RARS1, RASA2, RASGRP4, RASSF3, RB1, RB1CC1, RBBP5, RBBP8, RBM12B, RBM17, RBM18, RBM19, RBM25, RBM34, RBM47, RBMS2, RBPJ, RC3H2, RCBTB2, RCC2, RCN1, RCOR1, RCSD1, RDH11, RDH13, REC114, REEP5, REPS1, REPS2, REST, RETREG3, REXO4, RFFL, RFX1, RGL2, RGP1, RGS16, RGS2, RGS7BP, RHOB, RHPN2, RIBC2, RIC8B, RING1, RIOK1, RIOK2, RIPOR1, RIPOR2, RIPOR3, RMC1, RMND5B, RMP64, RNASEL, RND3, RNF103, RNF111, RNF135, RNF146, RNF149, RNF166, RNF19A, RNF212, RNF214, RNF24, RNF25, RNF34, RNF40, RNF8, ROCK2, RORC, RP2, RPAIN, RPAP1, RPF2, RPIA, RPL26L1, RPL3L, RPP30, RPP38, RPP40, RPS19BP1, RPS6KA1, RPS6KA2, RPS6KA3, RPS6KA4, RPUSD1, RPUSD4, RRAGA, RRAGD, RREB1, RRP12, RRP15, RSL1D1, RSL24D1, RSRC1, RTCA, RTCB, RTEL1, RTL5, RTN2, RTN3, RTP1, RTTN, RUNDC1, RUNX3, RWDD1, RWDD3, RXRA, RYBP, S1PR5, SAMD1, SAMD10, SAMD4B, SAMM50, SAP30L, SAR1A, SASH3, SAV1, SBDS, SBF1, SCAI, SCAMP5, SCARF1, SCEL, SCFD1, SCN1B, SCN4A, SCN9A, SCO2, SCUBE2, SCYL2, SDC2, SDHA, SEC14L1, SEC14L4, SEC22B, SEC23B, SEC24C, SEC24D, SECISBP2L, SEH1L, SEL1L, SEL1L3, SELE, SELPLG, SEMA3C, SEMA4A, SEMA5A, SEMA6C, SENP1, SENP7, SEPHS1, SERINC3, SERPINB1, SERPINE2, SERPINF2, SESN3, SETD9, SEZ6L2, SF3A1, SF3B3, SGMS1, SGO1, SGPL1, SH2B2, SH2B3, SH3GL1, SH3GLB1, SHOC2, SIK3, SIN3A, SIPA1, SIPA1L1, SIRAL2, SIRT4, SKA2, SKAP2, SKI, SKIC8, SLA, SLAIN2, SLAMF9, SLBP, SLC10A3, SLC12A6, SLC13A4, SLC16A13, SLC16A4, SLC17A5, SLC19A2, SLC19A3, SLC22A13, SLC25A12, SLC25A32, SLC25A35, SLC25A41, SLC25A43, SLC25A44, SLC26A1, SLC27A1, SLC27A4, SLC2A1, SLC2A12, SLC2A13, SLC30A7, SLC31A2, SLC33A2, SLC35A1, SLC35A5, SLC35E1, SLC36A1, SLC38A7, SLC39A10, SLC39A13, SLC39A2, SLC39A9, SLC40A1, SLC43A2, SLC4A11, SLC4A9, SLC66A1, SLC67A2, SLC6A3, SLC6A6, SLC75A1, SLC7A11, SLC7A6OS, SLC8B1, SLC9A1, SLC9D1, SLITRK2, SLMAP, SLTM, SMAP2, SMARCD3, SMCR8, SMG7, SMIM8, SMPD1, SMUG1, SNAI1, SNAPC2, SNAPC5, SNED1, SNF8, SNRK, SNRNP27, SNRNP35, SNRNP40, SNRPA1, SNX1, SNX18, SNX19, SNX25, SNX27, SNX29, SNX33, SNX5, SNX7, SNX8, SOAT1, SOD1, SOD2, SORD, SORL1, SP1, SP2, SP7, SPATA6, SPATC1, SPCS2, SPG21, SPIDR, SPINT2, SPMIP6, SPON1, SPOPL, SPRED1, SPRED2, SPRING1, SPSB2, SPTY2D1, SQLE, SRD5A3, SREBF1, SRL, SRP54, SRPRA, SRSF4, SRSF8, SS18L1, SSH1, SSH2, SSH3, SSR1, ST3GAL2, ST3GAL4, ST3GAL5, ST3GAL6, ST6GALNAC1, ST6GALNAC2, STAM, STARD3, STARD7, STAT6, STEAP4, STK10, STK17B, STK35, STK36, STK38L, STOM, STOX1, STRA8, STRC, STT3A, STX10, STXBP2, STXBP5, SUCLA2, SUDS3, SUFU, SUMF2, SUPT16H, SUPT6H, SUPV3L1, SUSD6, SVIL, SWSAP1, SYAP1, SYCE1L, SYK, SYNCRIP, SYNDIG1L, SYNE1, SYNE3, SYNE4, SYNGR2, SYNM, SYT11, SYTL3, TADA2A, TADA2B, TAF1B, TAF4, TAF6, TAMALIN, TAMM41, TAOK2, TAPT1, TARBP2, TARS2, TASP1, TBC1D14, TBC1D15, TBC1D19, TBC1D2, TBC1D5, TBC1D8, TBCD, TBL1X, TBL3, TBX6, TBXAS1, TCAF1, TCEANC, TCFL5, TCTN1, TDG, TDP1, TDRKH, TDRP, TECPR1, TECPR2, TEP1, TEPSIN, TESK1, TFB2M, TFCP2, TFEB, TFG, TG, TGFBR1, TGFBR3, TGFBRAP1, TGIF2-RAB5IF, TGOLN2, THEMIS2, THG1L, THNSL2, THRA, TIAM2, TIMCC, TIMM17B, TIMM21, TIMM29, TIMM44, TIMM50, TIMP2, TKTL1, TLCD3A, TLN2, TLR4, TM9SF3, TM9SF4, TMC1, TMC5, TMED2, TMED4, TMED5, TMEM101, TMEM102, TMEM119, TMEM126A, TMEM126B, TMEM129, TMEM143, TMEM144, TMEM150A, TMEM154, TMEM181, TMEM183A, TMEM185A, TMEM186, TMEM192, TMEM201, TMEM219, TMEM235, TMEM242, TMEM248, TMEM26, TMEM260, TMEM263, TMEM273, TMEM39A, TMEM39B, TMEM50B, TMEM51, TMEM53, TMEM63A, TMEM63B, TMEM79, TMEM94, TMF1, TMLHE, TMUB1, TMUB2, TMX3, TNFAIP1, TNRC18, TNRC6B, TNS1, TOB1, TOM1, TOM1L1, TOMM40L, TOMM70, TOP3A, TPCN2, TPD52, TPP1, TPR, TRA2B, TRABD, TRAF3IP3, TRAF4, TRAF6, TRAP1, TRAPPC5, TRAPPC6B, TRAPPC8, TREM1, TREML2, TRIM11, TRIM24, TRIM27, TRIM28, TRIM4, TRIM41, TRMT10A, TRMT11, TRMT1L, TRMT44, TRMT5, TRMT61A, TRPC4AP, TRPM2, TRPS1, TRPV4, TRUB2, TSEN15, TSEN34, TSEN54, TSLIG1, TSLIG3A, TSPAN12, TSPAN13, TSPAN17, TSPAN31, TSPAN6, TSPAN8, TTC17, TTC19, TTC29, TTC39B, TTC5, TTL, TTLL11, TTLL4, TUBD1, TUBGCP2, TUBGCP4, TUBGCP6, TUFM, TUFT1, TULP4, TUT7, TXNDC9, TXNRD2, TYW5, U2AF2, UBA1, UBAP1, UBE2E1, UBE2E2, UBE2H, UBE2I, UBE2V2, UBE3B, UBE4A, UBFD1, UBIAD1, UBN1, UBQLN1, UBQLN2, UBR2, UBR3, UBR4, UBR5, UBTF, UBXN2B, UBXN7, UBXN8, UCHL5, UCKL1, UCN, UGP2, UIMC1, ULK1, UMPS, UNC119B, UNC13D, UNC5A, UPF1, USO1, USP10, USP11, USP21, USP22, USP39, USP4, USP45, USP47, UTP11, UTP15, UTP18, UTP20, UTP4, UVSSA, VAMP3, VARS1, VAV1, VCPKMT, VMP1, VPS13D, VPS26B, VPS35L, VPS37B, VPS37C, VPS39, VPS8, VRK2, VRK3, VSIR, VSTM1, VTI1B, VWA8, WAPL, WARS2, WASF2, WASHC4, WASL, WDFY2, WDFY3, WDR12, WDR18, WDR19, WDR27, WDR3, WDR4, WDR43, WDR54, WDR6, WDR70, WDR74, WDR76, WDTC1, WIPF2, WLS, WRAP73, WSB1, WTAP, WWP2, WWTR1, XDH, XKR8, XPC, XPO6, XPR1, XRCC5, XRRA1, XXYLT1, YIPF2, YIPF5, YJU2B, YPEL3, YPEL5, YTHDF2, YTHDF3, YWHAG, ZACN, ZBED4, ZBED8, ZBTB12, ZBTB14, ZBTB16, ZBTB17, ZBTB20, ZBTB34, ZBTB41, ZC3H12C, ZC3H13, ZC3H15, ZC3HC1, ZCCHC3, ZCCHC8, ZDHHC16, ZDHHC18, ZDHHC5, ZDHHC6, ZEB2, ZFAND5, ZFHX3, ZFP1, ZFP3, ZFP36L1, ZFP69, ZFP90, ZFYVE1, ZFYVE16, ZFYVE27, ZHX1, ZHX3, ZMYND19, ZNF182, ZNF184, ZNF185, ZNF19, ZNF207, ZNF211, ZNF214, ZNF217, ZNF227, ZNF235, ZNF250, ZNF285, ZNF287, ZNF300, ZNF311, ZNF322, ZNF333, ZNF354B, ZNF358, ZNF385A, ZNF395, ZNF407, ZNF408, ZNF414, ZNF425, ZNF432, ZNF438, ZNF45, ZNF555, ZNF566, ZNF570, ZNF598, ZNF599, ZNF608, ZNF622, ZNF629, ZNF630, ZNF638, ZNF646, ZNF689, ZNF772, ZNF777, ZNF827, ZNF830, ZNF839, ZNHIT6, ZPR1, ZRANB3, ZSCAN26, ZSWIM6, ZSWIM8, ZZEF1

Column: mmc7.xlsx-TableS6-Unnamed_7
Caption: We performed MEGENA on the transcriptomic data corresponding to each sex (Tables S5 and **S6**)  Table S6. Male ferrets: MEGENA network module composition, related to Figure 4
Genes (39): AAMDC, ABCB6, ANAPC11, CABLES2, CFDP1, CMC2, EIF3K, FN3KRP, GPT, KIFAP3, MPND, MROH1, MRPS6, NEMP2, NHEJ1, NHERF2, NUP210L, PIP4K2B, RPL18A, RPL19, RPL23A, RPL27, RPL28, RPL35A, RPL36A-HNRNPH2, RPL37A, RPL8, RPLP0, RPLP1, RPS11, RPS17, RPS19, RPS25, RPS5, RPS7, RPS8, SPR, USE1, ZNF135

Column: mmc7.xlsx-TableS6-Unnamed_8
Caption: We performed MEGENA on the transcriptomic data corresponding to each sex (Tables S5 and **S6**)  Table S6. Male ferrets: MEGENA network module composition, related to Figure 4
Genes (234): AAR2, AARS1, AASDHPPT, AATF, ABT1, ACP5, AFG2A, ANKRD13A, ANKRD13C, ANXA6, ATG7, AVL9, BTF3, BUD23, C12orf43, C1orf174, C8orf33, C9orf85, CACYBP, CCDC117, CCDC71, CCDC91, CCR8, CCT4, CCT5, CDC123, CFAP418, CHCHD6, CHORDC1, CLCN7, CNOT10, COMMD1, COPS6, CYP4V2, DCTN3, DCUN1D5, DDX10, DDX42, DDX47, DMAC1, DNAJC19, DNAJC21, DOHH, DPM3, DPY30, DTD1, DYNC1LI2, EBAG9, EEF1B2, EEF1G, EIF3D, EIF3E, EIF3H, EIF3I, EIF3L, EIF4A3, EIF4B, ELOA, ELP4, FAF2, FAM162A, FBXL4, FKBP4, FSTL1, FXR1, GDPGP1, GEMIN7, GKAP1, GLO1, HDDC3, HDHD3, HELZ, HINT2, HNRNPA0, HSP90AB1, HSPA4, HSPE1, IGBP1, ILF2, IRAK2, IRF2BP1, ISOC1, KLC3, LDHB, LHPP, LLPH, LRFN3, LSM2, LSM4, LSM5, LSM8, MAP7, MAPK1IP1L, MBD5, MED30, METAP1, MIF, MLST8, MNT, MOB2, MORF4L1, MORF4L2, MOSPD1, MRPL11, MRPL45, MRPL50, MRPL57, MRPS14, MRPS22, MRPS26, MRPS28, MRPS34, MRPS7, MSRB3, NARS2, NDUFA5, NDUFC1, NGDN, NOP53, NPM3, NT5C, NUDC, NUP43, NXT1, PAQR8, PARK7, PCK2, PDCD2, PDCD5, PDCL3, PDE4A, PEX19, PFDN4, PFKFB2, PHB2, PICK1, PIP4K2C, PITPNB, PKNOX1, PLTP, POFUT4, POLR3H, PPP1R8, PSMC4, PSMG3, PTCD2, PTGES3, PTPRCAP, PTRH2, PUF60, RARRES1, RBIS, RBM15B, RBM33, RPA2, RPA3, RPL10A, RPL13A, RPL15, RPL22L1, RPL23, RPL24, RPL26, RPL27A, RPL3, RPL32, RPL7A, RPL7L1, RPLP2, RPS12, RPS16, RPS18, RPS23, RPS27A, RPS3, RPS3A, RUVBL2, RWDD2B, RWDD4, SAAL1, SCOC, SERBP1, SERGEF, SF3A3, SF3B5, SF3B6, SGTA, SLC25A17, SLC35E2B, SLC7A5, SMARCB1, SMG9, SMIM26, SNRPN, SOCS6, SRARP, SSBP1, ST13, STIP1, SUPT3H, SURF1, TARS1, TBCCD1, TCP1, TEX30, THAP10, TIMM13, TIMM22, TMEM69, TOMM7, TPRKB, TRIP4, TRMT112, TSR2, TSR3, TTC32, TXNL4A, TYSND1, UBE2N, UXT, VAPB, VDAC2, VMA12, WBP1L, WDR81, XRCC2, YWHAB, ZBTB49, ZCCHC17, ZNF32, ZNF653, ZNF71, ZNF75D, ZNHIT3

Column: mmc7.xlsx-TableS6-Unnamed_9
Caption: We performed MEGENA on the transcriptomic data corresponding to each sex (Tables S5 and **S6**)  Table S6. Male ferrets: MEGENA network module composition, related to Figure 4
Genes (583): ABCC6, ABI2, ABLIM2, ABTB1, ACADSB, ACER2, ACKR5, ACTC1, ACTG1, ACTN1, ACTN2, ADARB1, ADCY6, ADI1, ADRA1D, AGAP1, AGBL5, AGER, AK7, AKAP12, AKAP6, ALDH1A2, ALDH1A3, AMD1, AMDHD1, AMOTL1, ANGPT1, ANGPTL4, ANKMY2, ANKRD33B, APBA1, APBB2, ARHGAP18, ARHGAP25, ARHGAP28, ARHGEF12, ARHGEF28, ARL6IP5, ARMC9, ARMCX1, ARRB1, ARSL, ART4, ASB6, ATG4A, ATG9B, ATP2C1, ATP2C2, ATP6V0D2, ATP7B, AVIL, AZIN2, B2M, BCAM, BCAT2, BCL2L10, BCR, BEND7, BNIP1, BPNT2, BSG, BZW2, C12orf75, C1orf21, CACNA1D, CACNA2D3, CACNB4, CALD1, CALM2, CAPN5, CAPN6, CASK, CASP9, CASR, CATSPERG, CAVIN2, CBLC, CCDC121, CCDC158, CCDC38, CCL14, CCN2, CCNG1, CD109, CD151, CD226, CD302, CD36, CD46, CD55, CD9, CD96, CDC42BPA, CDC42BPB, CDC42SE2, CDH5, CDK18, CDKAL1, CDS1, CDS2, CDYL2, CES2, CFAP251, CFAP58, CFL1, CFL2, CGNL1, CHCHD10, CHDH, CHL1, CIMAP1D, CISD2, CLEC1B, CLEC9A, CLSTN1, CLU, CNIH3, CNST, COL4A2, COLGALT1, COPZ2, COXFA4, CPT1A, CRACD, CRIM1, CST3, CSTB, CUX1, DBI, DDR2, DEGS1, DENND2B, DENND2C, DGKQ, DHX15, DIMT1, DKK3, DNAAF5, DNAJC6, DNM1, DOK2, DRC8, DRD2, DRG1, DRP2, DST, DSTN, DTNA, DUSP10, DYNLRB1, EBPL, ECM1, EEF1A2, EFCAB8, EFHC2, EGF, EGFL6, EHD3, EMC3, EML2, ENG, EPDR1, EPM2A, EPOR, ERBB4, ESAM, ETNK2, ETV5, EVA1A, EVI5L, EXOC2, EYA2, F11R, F2, F2RL3, F9, FADS1, FAM111B, FAM177A1, FANCD2, FANCL, FARS2, FAT1, FBLN1, FBLN2, FBN1, FBXO17, FBXO27, FBXO34, FBXO6, FBXW8, FERMT3, FGF1, FHL1, FHOD1, FHOD3, FLNA, FLT1, FMN1, FRK, FRMD4B, FXYD4, GAB3, GABARAPL1, GABBR2, GALNT1, GARNL3, GAS2L1, GCHFR, GCNT4, GDE1, GDF11, GGACT, GIPC3, GJA5, GM2A, GMPR, GNAS, GNAZ, GNB5, GNG11, GP1BA, GP1BB, GP6, GP9, GPD1L, GPM6B, GPNMB, GPRC5B, GPRIN2, GRAP2, GRB2, GRID2IP, GSTM3, GTPBP1, GUCY1A1, GUCY1B1, H2AC18, H2BC18, HAPLN1, HDC, HEPHL1, HHLA2, HIPK2, HK1, HLF, HMGCS1, HOGA1, HPSE, HS3ST1, HSD17B14, HSD17B7, HTR2A, HYDIN, IFRD1, IFT20, IFTAP, IGF1, INF2, INPP5A, IQCK, IRAG1, IRAK1BP1, ISCU, ITGA2B, ITGA6, ITGB1, ITGB1BP2, ITGB5, JAM3, KCNAB1, KCNJ5, KCNMB1, KCTD14, KDR, KIF17, KIF26B, KIF2A, KLRG1, KREMEN1, KRT78, LAMC1, LGALSL, LGR4, LHFPL2, LIAT1, LIMA1, LIMK1, LIMS1, LMTK1, LPAR1, LRRC8B, LRRC8D, LRRFIP2, LY6H, MAD2L2, MAF1, MAML3, MAP1A, MAP3K19, MAPK6, MAST4, MATN2, MCC, MCFD2, MCTP1, MED12L, MEIS1, METTL8, MFSD2B, MGST3, MICAL1, MICU3, MMP19, MMRN1, MOB1A, MOB3C, MOGS, MPDZ, MPIG6B, MPL, MPRIP, MRPS12, MTA3, MTFR1, MTHFD2L, MTMR10, MTSS1, MYL12A, MYL6B, MYL9, MYLK, MYO1D, NADK2, NAP1L1, NCBP2L, NCK2, NCKAP1, NDFIP1, NECAB3, NECTIN2, NFYA, NHERF4, NIBAN2, NID1, NIM1K, NINL, NKD1, NOS3, NPAS4, NR1D1, NT5C3B, NTM, NUDT16, NUDT7, ORMDL3, OXR1, P2RX1, P2RY12, P4HA1, PAIP2B, PARVB, PBRM1, PBX1, PCDH9, PCYT1B, PDE11A, PDE5A, PDE6H, PDGFD, PDHX, PDK4, PEAR1, PEBP1, PECAM1, PEX12, PGBD5, PHF14, PHLDB2, PIK3C2G, PIP4P2, PITPNM2, PKIA, PKP2, PLA2G5, PLCXD2, PLEK2, PLEKHA4, PLXNB3, POC1B, PODXL2, PPBP, PPCDC, PPM1E, PPP1R14A, PPP1R16A, PRCP, PRIMPOL, PRKAA1, PRKAR1B, PRKAR2B, PRKCA, PRKG1, PROS1, PRPH2, PRRX2, PRTFDC1, PRXL2A, PTGIR, PTGR1, PTP4A2, PTPRN2, PYGB, PYGM, QSOX1, RAB11B, RAB27B, RAB38, RAB3GAP1, RAMP1, RAP2A, RARRES2, RASGRP2, RBPMS2, RDH16, REEP2, REM1, REM2, RGL1, RGS10, RGS18, RGS6, RHAG, RHEB, RILPL2, RNF7, RORB, RSU1, RTRAF, RUFY2, RXFP1, S100A6, SACK1A, SCARA3, SCP2, SCRN1, SDF4, SEC14L5, SEC61G, SERINC1, SERPINH1, SERPINI1, SFMBT2, SH3BGR, SH3BGRL2, SH3D19, SH3KBP1, SH3RF3, SIAE, SIPA1L2, SLC14A1, SLC20A2, SLC22A16, SLC22A23, SLC24A3, SLC25A16, SLC25A20, SLC25A26, SLC25A33, SLC30A9, SLC44A1, SLC4A1AP, SLC67A1, SLC6A4, SLCO2A1, SLCO6A1, SLFN14, SLIT3, SLITRK1, SLITRK6, SMAD2, SMAGP, SMIM3, SMOX, SMTN, SOD3, SORBS2, SORT1, SPEG, SPIRE1, SPNS3, SRC, SRPK2, SRSF12, ST3GAL3, ST6GALNAC6, STAU2, STON2, STPG1, STRN4, STX18, STX2, STYK1, SUSD1, SVIP, SYN1, SYNJ2, SYT17, SYTL4, TACC1, TANGO2, TCN1, TCN2, TCTA, TDP2, TEK, TENM2, TFPI, TGFB1I1, TGM1, THBS1, TIGD2, TIMM8A, TIMP1, TIMP3, TJP2, TLL2, TM4SF1, TMED10, TMEM11, TMEM196, TMEM218, TMEM40, TMTC4, TNNT2, TOM1L2, TPM4, TRAF3, TREML1, TRIM69, TRPC6, TRPM1, TSC22D1, TSFM, TSPAN15, TSPAN32, TSPAN9, TTC27, TTC7A, TTN, TUBA8, TUBB1, TUBB2B, UBE2G2, UBE2V1, UBE3C, UNC45A, UROS, VCL, VPREB3, VSIG10, VSTM2A, VWF, WBP1, WDR17, WDR49, WIPI2, WNK4, XK, XPA, YBX3, YPEL1, ZC2HC1A, ZDHHC19, ZDHHC2, ZDHHC4, ZER1, ZFAND2A, ZFAND3, ZFR2, ZNF275, ZNF512, ZNF514
